Paper: PMC11003991 (part 2 of 3)
Gene lists read by software from the paper's tables and supplementary files (Rummagene). Names were converted to human gene symbols, whatever the organism studied; row order is not kept.

Column: 42003_2024_6066_MOESM8_ESM.xlsx-edges_in_connected_nw-Unnamed_1
Genes (1495): A2M, AARS1, AATF, ABCC8, ABCD3, ABL1, ABLIM1, ABLIM3, ACACB, ACADVL, ACE2, ACIN1, ACKR4, ACTA1, ACTB, ACTG1, ACTG2, ACTN1, ACTR2, ACTR8, ACVR1B, ACVR1C, ACVR2A, ADAM10, ADAM15, ADAM19, ADAM23, ADAMTS1, ADAMTS4, ADAP1, ADCY8, ADCYAP1, ADGRB2, ADORA2B, ADRA2A, AGO3, AGO4, AGT, AIFM1, AIMP2, AIRE, AKAP6, AKAP8, AKT2, AKT3, ALDOA, AMFR, ANAPC10, ANAPC5, ANGPTL3, ANKRD13A, ANKRD28, ANKS1B, ANTXR1, ANXA2, AP1B1, AP2A1, AP2M1, AP2S1, AP3B1, APAF1, APEX2, APIP, APOA1, APOD, APOE, APP, APPBP2, APPL1, APTX, AR, ARAF, ARF4, ARHGAP17, ARHGAP29, ARHGEF2, ARID3A, ARID4A, ARID4B, ARL1, ARNT, ARPC1A, ARPC2, ARPC4, ARPC5, ARRB1, ARRB2, ASAP1, ASCC2, ASF1B, ATAD3A, ATF1, ATF3, ATF4, ATF5, ATG10, ATG12, ATG5, ATM, ATN1, ATP1A1, ATP2A2, ATP2A3, ATP5F1A, ATP5F1B, ATP5F1C, ATP5F1D, ATXN1, ATXN10, AXIN1, AXIN2, AXL, B2M, BAD, BAG2, BAG3, BAG4, BAG6, BARD1, BBS2, BBS4, BBS7, BCAR1, BCAR3, BCL10, BCL11B, BCL2, BCL2A1, BCL2L1, BCL2L11, BCLAF1, BDNF, BEND3, BGN, BID, BIN1, BIRC2, BIRC3, BIRC7, BLNK, BMP1, BMP4, BMPR1B, BMPR2, BRAF, BRAP, BRCA1, BRCA2, BRMS1, BRPF3, BRWD1, BTBD2, BTK, BTRC, C1QA, C1QBP, C1QC, C3, C4A, C8orf33, CABIN1, CABLES2, CACNA1C, CACNA2D2, CAD, CADM4, CADPS2, CAMK2A, CAMK2D, CAPN1, CAPN2, CAPRIN1, CAPZA1, CAPZB, CARD11, CASP2, CASP3, CASP4, CASP7, CASP8, CASP9, CAST, CAT, CAV1, CAV2, CBFA2T2, CBLB, CBR1, CCDC85B, CCDC88A, CCL2, CCL21, CCM2L, CCN2, CCNA1, CCND1, CCND2, CCND3, CCR5, CCT2, CCT3, CCT4, CCT6A, CCT7, CD22, CD247, CD27, CD28, CD2AP, CD36, CD44, CD46, CD48, CD63, CD74, CD81, CD82, CD8A, CD9, CDC16, CDC20, CDC25A, CDC27, CDC40, CDCA4, CDH1, CDK1, CDK11A, CDK16, CDK2, CDK4, CDK5, CDK8, CDK9, CDKN1A, CDKN1B, CDYL, CEBPA, CEBPB, CEBPE, CEBPG, CEBPZ, CEP126, CEP170, CEP63, CEP72, CFL1, CFL2, CFLAR, CGN, CHD3, CHD4, CHEK1, CHN1, CHRNA7, CHUK, CIT, CKAP4, CKMT1A, CLEC3B, CLTA, CLTC, CLU, CMBL, CMTM3, CNKSR1, CNMD, CNOT7, CNP, CNTFR, CNTN2, COIL, COL1A1, COL1A2, COL2A1, COL5A1, COMMD1, COMMD7, COMT, COPB2, COPS5, CORO1B, CORO1C, CP, CPAP, CPB2, CPE, CPN1, CPNE4, CPSF6, CR2, CRADD, CREBBP, CRK, CRLF1, CRMP1, CRYAB, CSDC2, CSE1L, CSF1, CSF1R, CSF2RA, CSF2RB, CSK, CSNK1A1, CSNK1G2, CSNK2B, CTBP1, CTCF, CTDP1, CTF1, CTNNA1, CTR9, CTSB, CTSE, CTSG, CTTN, CUL1, CUL3, CUL4A, CUL7, CXCL12, CYBA, CYBB, CYFIP1, CYLD, DAAM1, DAB1, DAB2, DAB2IP, DAP3, DAPK1, DAXX, DBNL, DBT, DCAF7, DCTN1, DCTN2, DCUN1D1, DDB1, DDB2, DDOST, DDR1, DDX17, DDX39B, DDX5, DDX56, DEDD2, DENND2B, DERL1, DGKA, DGKZ, DHX36, DICER1, DLD, DLG1, DLG2, DLG4, DLGAP3, DLGAP4, DLL1, DLX4, DMAP1, DMBT1, DMD, DNAAF5, DNAJA2, DNAJA3, DNAJB1, DNAJC3, DNAJC7, DNASE1L2, DNM1, DNM2, DNMT3B, DOCK2, DOCK7, DOK1, DOK2, DOK3, DSP, DTX1, DUSP10, DUSP15, DUSP3, DYNC1I1, DYNLL1, DYNLL2, EBI3, ECH1, EDN1, EDNRB, EED, EEF1A1, EFNA2, EFNA3, EFNA5, EFNB1, EFS, EGF, EHMT2, EIF2AK2, EIF2AK3, EIF2S3, EIF3A, EIF3B, EIF3C, EIF3E, EIF3M, EIF4A1, EIF4A2, EIF4A3, EIF4B, ELF4, ELP1, ELP2, ENAH, ENO2, ENPEP, EPAS1, EPB41L1, EPB41L2, EPB41L3, EPHA2, EPHA5, EPHB2, EPN2, EPOR, EPS8, ERAP1, ERAS, ERBB2, ERBB4, ERBIN, ERG28, ERLEC1, ERN1, ESR1, ETS2, EVL, EZH2, EZR, F11R, F2R, FADD, FAF1, FAF2, FAM107A, FAM110A, FANCC, FAS, FASTK, FASTKD4, FBXO4, FBXO7, FBXW7, FCER2, FCGR2B, FES, FGF1, FGF2, FGFR1, FGG, FGR, FHL2, FKBP4, FKBP5, FLII, FLNA, FLNC, FLOT1, FLOT2, FLT3, FMOD, FMR1, FOXO1, FURIN, FXR2, FXYD6, FYB1, FYN, FZD9, G3BP2, GAB1, GAB2, GAB3, GABARAPL2, GABBR1, GABBR2, GAD1, GADD45G, GAS6, GAS7, GBP2, GCN1, GDF10, GDF11, GDI1, GFAP, GGA2, GHR, GIGYF2, GIPC1, GIT1, GIT2, GJA1, GNA11, GNAI1, GNAI2, GNAO1, GNAQ, GNG11, GNS, GPRASP1, GPS1, GPS2, GRAP, GRAP2, GRB10, GRB2, GRB7, GRIN2D, GRIP2, GRK3, GRK5, GRK6, GRM1, GRM5, GRN, GRWD1, GSK3B, GSN, GSTM3, GSTP1, GTF2F2, GTF2IRD1, GTF3C3, GTPBP3, GUSB, GXYLT1, H2AC20, H2AC21, H2AX, H4C16, HABP4, HADHB, HBB, HBEGF, HCLS1, HDAC1, HDAC10, HDAC2, HDAC3, HDAC5, HDAC7, HDDC3, HDHD2, HEXA, HEYL, HGF, HGS, HIVEP3, HK1, HLA-G, HMG20B, HMGB2, HMGN1, HNF1A, HNRNPA2B1, HNRNPD, HNRNPF, HNRNPH1, HNRNPH2, HNRNPK, HNRNPL, HNRNPR, HNRNPU, HNRNPUL1, HOMER2, HOMER3, HOPX, HOXA1, HRAS, HSBP1, HSP90AA1, HSP90AB1, HSPA1L, HSPA2, HSPA5, HSPA8, HSPB1, HTR2A, HTRA2, IBTK, ID2, ID3, ID4, IFI16, IFI35, IFIT3, IFNAR2, IGFBP7, IGSF21, IGSF8, IKBKG, IKZF1, IKZF3, IL15RA, IL1B, IL1R1, IL1R2, IL1RAP, IL1RAPL1, IL1RN, IL33, IL4, IL4R, IL6ST, IL7R, ILF2, ILF3, ING4, INHBA, INHBB, INO80B, INPP4A, INPP5D, INSR, IPO5, IPO7, IPO8, IQGAP1, IQGAP2, IRAK1, IRAK2, IRF2, IRF3, IRF4, IRF5, IRF7, IRF8, IRF9, ITCH, ITGA2B, ITGA3, ITGA4, ITGAL, ITGB1BP1, ITGB2, ITGB3, ITGB5, ITGB6, ITK, ITM2C, ITPR1, JAK2, JPH3, JUN, JUND, JUP, KALRN, KARS1, KAT2A, KAT2B, KBTBD7, KCNJ11, KCNJ8, KCNMA1, KCTD12, KDM1A, KDR, KHDRBS1, KIAA0408, KIF13A, KIT, KITLG, KLHDC2, KLHL12, KLHL20, KLHL22, KLK6, KPNA2, KPNA3, KRAS, KRT1, KRT14, KRT16, KRT19, LAG3, LAMC2, LAPTM5, LCK, LCP1, LCP2, LDB1, LDHA, LEFTY2, LEP, LGALS3, LGALS3BP, LGALS4, LHX1, LIFR, LIMA1, LLGL1, LLGL2, LMNA, LMNB1, LMO2, LMO7, LNX1, LPCAT1, LPL, LRIF1, LRP1B, LRP6, LRP8, LRPAP1, LRPPRC, LRRC59, LTBP1, LTBP3, LTBP4, LTBR, LUC7L2, LURAP1, LUZP1, LY9, LYN, LYZ, MACIR, MAD1L1, MAF, MAG, MAGI2, MAN2A2, MAP1B, MAP2, MAP2K1, MAP2K4, MAP2K5, MAP2K7, MAP3K1, MAP3K11, MAP3K14, MAP3K2, MAP3K3, MAP3K5, MAP3K8, MAP4K2, MAP7, MAP7D1, MAPK1, MAPK10, MAPK11, MAPK13, MAPK15, MAPK3, MAPK7, MAPK8, MAPK8IP1, MAPKAPK2, MAPKAPK3, MAPKAPK5, MAPT, MATR3, MAX, MBD2, MBP, MCC, MCCC1, MCCC2, MCL1, MCM3, MCM3AP, MCM6, MCRIP2, MDFI, MDH1, MDK, MDM2, MDM4, MED23, MED26, MEN1, METAP2, MICAL1, MIF, MKI67, MLH1, MME, MMP14, MMP3, MOS, MRM3, MRPS25, MSN, MSX2, MTA1, MTA2, MTDH, MTF2, MTHFD1, MTIF2, MTPN, MYB, MYBBP1A, MYC, MYD88, MYH10, MYH14, MYH9, MYL12A, MYL6, MYO10, MYO1A, MYO1B, MYO1C, MYO6, MYOC, NASP, NBL1, NCF1, NCF2, NCF4, NCK1, NCK2, NCKIPSD, NCOA3, NCOR1, NCOR2, NDFIP2, NDRG1, NDUFS1, NEDD4L, NEK9, NELFB, NEXN, NF2, NFATC2, NFKB1, NFKB2, NFKBIA, NFKBIB, NFKBIE, NFYB, NGFR, NHERF1, NHERF2, NID1, NIF3L1, NINL, NIPSNAP1, NIPSNAP2, NMI, NOD2, NOL3, NONO, NOP2, NOTCH2, NOTCH3, NPAS2, NPM1, NR0B2, NR1D1, NR1H2, NR1H3, NR1I2, NR3C1, NRIP1, NSMAF, NT5DC2, NUCB2, NUCLEOLIN, NUDT18, NUMB, NUP93, NXPH3, OGT, OPTN, ORC1, OSBPL5, OTUD4, P2RX7, P4HB, PA2G4, PABPC1, PABPC4, PACS1, PACSIN2, PACSIN3, PAFAH1B2, PAK1, PAK1IP1, PAK3, PAPPA, PARD3, PARD6A, PARD6G, PARG, PARK7, PARP1, PARVA, PAX3, PAX6, PBX2, PC, PCCB, PDE4B, PDE5A, PDE9A, PDGFA, PDGFRB, PDIA2, PDPK1, PDRG1, PEBP1, PELI1, PELI2, PEX19, PFKL, PGAM1, PGK1, PGR, PGRMC1, PHB2, PHF21A, PHGDH, PHYHIP, PIAS3, PICALM, PIK3C2B, PIK3CA, PIK3CD, PIK3CG, PIK3R1, PIK3R2, PIN1, PIP5K1A, PKD2, PKN1, PKP2, PKP4, PLAG1, PLAT, PLAU, PLCB1, PLCB3, PLCG1, PLCG2, PLD1, PLEKHO1, PLG, PLP2, PLPP3, PLXNC1, PML, PNMA1, PNN, PNRC1, POLD1, POLR1E, POLR1G, POLR2A, POLR2F, POLR2L, POLR3D, POLR3F, POU2F1, POU2F2, PPARD, PPARGC1A, PPFIA3, PPFIBP2, PPIA, PPID, PPL, PPM1A, PPP1CA, PPP1R9B, PPP2R1A, PPP2R2B, PPP2R5A, PPP3CA, PRDX1, PRDX3, PRDX6, PRG2, PRKACA, PRKCA, PRKCB, PRKCD, PRKCI, PRKCZ, PRKD1, PRKD2, PRKD3, PRKDC, PRKN, PRKRA, PRMT5, PRNP, PROX1, PRPF40A, PRTN3, PSAT1, PSEN1, PSIP1, PSMA3, PSMA6, PSMB5, PSMC6, PSMD11, PSMD13, PSME2, PSME3, PSPC1, PTBP1, PTH1R, PTHLH, PTK2, PTPN12, PTPN2, PTPN22, PTPN3, PTPN4, PTPN6, PTPRC, PTPRJ, PTPRO, PTPRU, PTPRZ1, PTS, PTX3, PXN, PYCARD, QPCTL, QTRT2, RAB11FIP2, RAB1A, RABGEF1, RAC1, RACGAP1, RAD51, RAF1, RAG1, RAI14, RALBP1, RALGDS, RALY, RAPGEF1, RAPGEF4, RASA1, RASGRP1, RB1, RBBP4, RBBP6, RBL1, RBM7, RBM8A, RBP1, RCC2, RCN2, RELA, REPS1, RFC1, RFTN1, RFX3, RFXANK, RGS16, RGS20, RIBC2, RICTOR, RIF1, RIN1, RIN2, RIN3, RIPK2, RIPK3, RIT2, RLF, RLIM, RNF11, RNF111, RNF138, RNF2, RNF25, RNF41, ROBO1, ROBO2, ROCK1, ROCK2, RORA, RPL10, RPL12, RPL18, RPL21, RPL3, RPL30, RPL38, RPL4, RPL6, RPL7, RPL7A, RPL8, RPN2, RPP38, RPS11, RPS13, RPS15A, RPS19, RPS20, RPS25, RPS27A, RPS6, RPS6KA1, RPS6KA3, RPS6KA5, RPS8, RPS9, RPSA, RRAS2, RUNX1, RXRA, RYBP, RYK, RYR1, S100A13, S100A6, S100A8, SALL1, SAP18, SART1, SART3, SATB1, SCARB2, SCIN, SCNN1A, SCRIB, SDC1, SDC2, SDC4, SEC61A1, SEC61A2, SELENOS, SEMA7A, SERPIND1, SERPINF2, SERPINH1, SERTAD1, SERTAD3, SERTAD4, SETD5, SETX, SF3A3, SF3B1, SF3B2, SFN, SFXN3, SH2B2, SH2B3, SH2D3C, SH3BP1, SH3BP2, SH3PXD2A, SHANK1, SHANK2, SHC3, SHD, SHMT2, SIAH1, SIN3A, SIN3B, SIRPA, SIRT1, SKA3, SKI, SKIL, SKP2, SLC11A2, SLC25A22, SLC25A3, SLC25A4, SLC25A5, SLC3A2, SLK, SMAD1, SMAD3, SMAD6, SMARCA4, SMARCB1, SMARCC2, SMARCD1, SMARCD2, SMARCE1, SMC2, SMC3, SMC4, SMG1, SMURF1, SNCA, SNIP1, SNRNP70, SNRPA1, SNRPD2, SNRPN, SNX1, SNX17, SNX2, SNX4, SNX6, SNX7, SNX9, SOCS1, SOCS3, SOCS6, SOD2, SORBS3, SORL1, SOS1, SOX10, SP1, SPARC, SPATA2, SPEF2, SPHK1, SPI1, SPP1, SPTA1, SPTAN1, SPTBN1, SQSTM1, SRC, SRCIN1, SRF, SRGAP1, SRGAP2, SRP14, SRP72, SRP9, SRSF1, SRSF10, SSBP1, SSR4, STAM, STAM2, STAP1, STAP2, STAT1, STAT2, STAT3, STAT4, STAT5A, STAT5B, STAU1, STC2, STK16, STK24, STK3, STK38, STMN1, STRIP1, STRIP2, STRN3, STRN4, STUB1, SUCLA2, SUMO2, SUN2, SUV39H1, SVEP1, SVIL, SYK, SYN1, SYN2, SYNCRIP, SYNJ1, SYNJ2, SYNPO, SYP, TAB1, TAB3, TAF1, TAF9, TAGLN2, TANK, TAOK2, TAOK3, TAP2, TAPBP, TAX1BP1, TBC1D19, TBK1, TBP, TCEANC, TCERG1, TCF3, TCF4, TCP1, TEC, TERF1, TERT, TF, TFAP2A, TFCP2, TFG, TGDS, TGFA, TGFB1, TGFB1I1, TGFB3, TGFBI, TGFBR1, TGFBRAP1, TGIF1, TGM4, TH, THAP12, THEM6, THOC5, THRB, THY1, TIA1, TIAL1, TICAM2, TIFA, TIMP1, TIRAP, TLN1, TLN2, TLR2, TLR9, TMED1, TMEM62, TMOD3, TMPO, TNC, TNFRSF10A, TNFRSF12A, TNFRSF13B, TNFRSF19, TNFRSF1A, TNFRSF1B, TNFRSF4, TNFSF12, TNIK, TNPO1, TNPO2, TNS3, TOLLIP, TOM1L1, TOMM20, TOP2B, TP53, TP73, TPM3, TPP1, TPR, TPST1, TPST2, TRADD, TRAF1, TRAF2, TRAF4, TRAF5, TRAF6, TRAF7, TRAP1, TRIB3, TRIM21, TRIM27, TRIM28, TRIM29, TRIM32, TRIM37, TRIM5, TRIM6, TRIM63, TRIO, TRIP10, TRIP12, TRIP4, TRIP6, TRPC1, TRPC3, TRPC4AP, TRPC5, TRPM7, TSC22D3, TSG101, TSNAX, TTLL12, TTLL5, TTN, TTPAL, TUB, TUBA1A, TUBA1B, TUBA4A, TUBB, TUBB2A, TUBB2B, TUBB4A, TUBG1, TUBGCP4, TUFM, TULP4, TWSG1, TXN, TXNDC9, TYRO3, UACA, UBE2D1, UBE2D2, UBE2D3, UBE2E3, UBE2F, UBE2I, UBE2L3, UBE2N, UBE2O, UBE2U, UBR1, UBTF, UBXN10, UBXN7, UCHL1, UFD1, UNC5CL, UNC79, UPF1, URI1, USP15, USP26, USP33, USP53, USP7, VAPB, VAV1, VAV2, VAV3, VCP, VDAC1, VDAC2, VDAC3, VEGFA, VHL, VLDLR, VRK2, VTN, WAS, WBP11, WBP4, WDR1, WDR11, WDR77, WEE1, WFIKKN2, WFS1, WIZ, WNK2, WNT7A, WRN, WSB1, WWP1, XIAP, XPO1, XRCC5, YARS1, YBX1, YES1, YJU2B, YWHAB, YWHAE, YWHAH, YWHAQ, YWHAZ, ZBP1, ZBTB25, ZBTB8B, ZCCHC8, ZEB2, ZFP36, ZFYVE9, ZMYM2, ZMYND11, ZNF24, ZNF362, ZNF467, ZNF512B, ZNF592, ZNF655, ZNF768, ZNF8, ZP3

Column: 42003_2024_6066_MOESM8_ESM.xlsx-edges_in_connected_nw-Unnamed_3
Genes (2051): A2M, AATF, ABCA6, ABCC8, ABCD1, ABCD2, ABI2, ABI3, ABL1, ABLIM1, ABLIM3, ABR, ABRAXAS1, ACADVL, ACE2, ACIN1, ACKR2, ACKR3, ACKR4, ACP6, ACTA1, ACTB, ACTC1, ACTG1, ACTG2, ACTN1, ACTR2, ACTR8, ACVR1B, ACVR1C, ACVR2A, ACVRL1, ADAM10, ADAM15, ADAM19, ADAM23, ADAMTS1, ADAMTS4, ADAP1, ADCY8, ADCYAP1, ADGRE5, ADORA2B, ADRA2A, ADRB1, ADRB2, AGO3, AGO4, AGT, AGTR1, AHR, AIF1, AIRE, AKAP12, AKAP6, AKAP8, AKT1, AKT2, AKT3, ALAS2, ALCAM, ALOX5, AMFR, ANAPC10, ANAPC5, ANGPTL3, ANK1, ANKLE2, ANKRD13A, ANKS1B, ANTXR1, ANXA1, ANXA2, AP1B1, AP2A1, AP2M1, AP2S1, AP3B1, APAF1, APEX2, APH1A, APIP, APOA1, APOC1, APOC3, APOD, APOE, APOH, APOL5, APP, APPBP2, APPL1, APTX, AR, ARAF, AREG, ARHGAP15, ARHGAP17, ARHGAP29, ARHGDIA, ARHGEF1, ARHGEF2, ARHGEF9, ARID3A, ARID4A, ARID4B, ARID5A, ARL4D, ARNT, ARPC1A, ARPC2, ARPC4, ARPC5, ARR3, ARRB1, ARRB2, ARSA, ASAP1, ASAP2, ASB1, ASCC2, ASF1B, ASXL1, ATAD3A, ATF1, ATF3, ATF4, ATG10, ATG12, ATG5, ATM, ATN1, ATP1A1, ATP1B1, ATP2A2, ATP2A3, ATP5F1A, ATP5F1B, ATP5F1D, ATP5PB, ATP5PO, ATP6V1E1, ATRX, ATXN1, ATXN10, ATXN7, AVEN, AVPR2, AXIN2, AXL, AZI2, AZU1, B2M, B3GNT9, BACE2, BACH1, BAD, BAG2, BAG3, BAG4, BAG6, BAIAP2, BAK1, BANP, BARD1, BBS1, BBS2, BBS7, BCAR1, BCAR3, BCKDK, BCL10, BCL11B, BCL2, BCL2A1, BCL3, BCL6, BCLAF1, BDNF, BGN, BHLHE40, BID, BIN1, BIRC2, BIRC3, BIRC5, BIRC6, BIRC7, BLNK, BMAL1, BMP1, BMP2, BMP4, BMPR1B, BMPR2, BNIP3L, BRAF, BRCA1, BRCA2, BRF1, BRF2, BRIP1, BRMS1, BRPF3, BRWD1, BRWD3, BTBD2, BTG2, BTK, BTRC, BUB3, C1QBP, C1QC, C21orf91, C3, C3AR1, C4BPA, C5, C5AR1, C5AR2, C8orf33, CABIN1, CABLES1, CABLES2, CACNA1C, CACNA2D2, CAD, CADM4, CADPS2, CALR, CAMK2A, CAMK2D, CAND1, CAPN1, CAPN2, CAPNS1, CAPRIN1, CAPZA1, CAPZB, CARD11, CARD6, CARD9, CARM1, CASK, CASP3, CASP4, CASP5, CASP7, CASP8, CASP9, CAST, CAT, CAV1, CAV2, CBLB, CBLC, CBR1, CCDC186, CCDC33, CCDC59, CCDC85B, CCDC88A, CCDC88B, CCDC89, CCDC92, CCL2, CCL21, CCL7, CCN2, CCN4, CCNA2, CCND1, CCND3, CCNE1, CCR2, CCR5, CCR8, CCT4, CD19, CD1D, CD22, CD247, CD27, CD28, CD2AP, CD34, CD36, CD3E, CD40, CD44, CD46, CD47, CD53, CD63, CD74, CD81, CD8A, CD9, CDC16, CDC20, CDC25A, CDC27, CDC40, CDH1, CDH2, CDH3, CDH5, CDK1, CDK11A, CDK16, CDK2, CDK4, CDK5, CDK8, CDK9, CDKL1, CDKN1B, CDON, CDS1, CDYL, CEBPA, CEBPB, CEBPG, CEBPZ, CENPV, CEP126, CEP170, CEP72, CES1, CES3, CFAP57, CFB, CFDP1, CFHR3, CFHR5, CFL1, CFL2, CFLAR, CFP, CGN, CHCHD2, CHD4, CHEK2, CHM, CHN1, CHN2, CHRDL1, CHRNA7, CHUK, CKAP4, CKAP5, CKB, CLASP2, CLEC11A, CLEC3B, CLSPN, CLTA, CLTC, CLU, CLYBL, CMA1, CMKLR1, CMTM3, CNKSR1, CNMD, CNOT7, CNTFR, CNTN2, CNTN3, COIL, COL1A1, COL1A2, COL2A1, COL5A1, COMMD1, COMMD2, COMMD3, COMMD7, COMMD8, COPS5, CORO1B, CORO1C, CORO2A, COX6A1, CP, CPB2, CPE, CPN1, CPSF1, CR2, CREBBP, CRK, CRLF1, CRLF2, CRMP1, CRYAB, CRYBA1, CSDC2, CSE1L, CSF1, CSF1R, CSF2, CSF2RA, CSF2RB, CSF3R, CSK, CSMD2, CSNK1A1, CSNK1D, CSNK2B, CTBP1, CTF1, CTLA4, CTNNA1, CTNNBIP1, CTNND2, CTR9, CTRB1, CTSB, CTSD, CTSE, CTSF, CTSG, CTSS, CTTN, CUL1, CUL3, CUL4A, CUL4B, CUL5, CUL7, CUTA, CXCL10, CXCL12, CXCL8, CXCR2, CXCR5, CXXC5, CYBA, CYBB, CYCS, CYFIP1, CYFIP2, CYLD, CYP11A1, CYP4F2, DAAM1, DAB1, DAB2, DAB2IP, DACH1, DAP3, DAPK1, DAPK3, DAXX, DBNL, DBT, DCAF7, DCD, DCTN1, DCUN1D1, DDIT3, DDOST, DDR1, DDX39B, DDX3X, DDX5, DDX56, DEFB1, DENND2B, DERL1, DFFA, DGKA, DGKZ, DHRS2, DHX36, DHX57, DICER1, DLD, DLG4, DLG5, DLGAP3, DLGAP4, DLK1, DLL1, DLST, DLX4, DMAP1, DNAJA2, DNAJA3, DNAJB1, DNAJC3, DNAJC7, DNASE1L2, DNM1, DNM2, DNM3, DNMT3B, DNTT, DOCK2, DOCK8, DOK1, DOK2, DOK3, DRD3, DSG3, DSP, DTX1, DUSP15, DUSP16, DUSP3, DVL1, DYNC1H1, DYNLL1, DYNLL2, E2F4, E2F5, EBI3, ECE1, ECH1, ECM1, ECT2, EDA2R, EDC4, EDN1, EDNRB, EEA1, EEF1A1, EEF1A2, EEF2K, EFNA1, EFNA2, EFNA3, EFNA5, EFNB2, EFS, EFTUD2, EGFR, EHMT2, EIF1AD, EIF2AK2, EIF2AK3, EIF3E, EIF3F, EIF4A1, EIF4A3, EIF4B, ELANE, ELF4, ELK3, ELL3, ELMO1, ELN, ELOA2, ELP1, ELP2, EMP3, ENG, ENPEP, ENY2, EPB41L3, EPHA2, EPHA5, EPHA7, EPHB1, EPHB2, EPHB6, EPN2, EPN3, EPOR, EPRS1, EPS8, ERAP1, ERAS, ERBB2, ERBB3, ERBB4, ERBIN, ERG28, ERLEC1, ERLIN1, ERN1, ESD, ESR1, ETFA, ETS1, ETS2, ETV1, EVL, EXOC6, EXTL1, EZH2, EZR, F11R, F2, F2R, F2RL1, F2RL2, F3, FADD, FAF1, FAF2, FAM107A, FAM110A, FAM131C, FAM169A, FANCC, FANCL, FASLG, FASTK, FASTKD2, FASTKD4, FAT1, FBF1, FBXO11, FBXO33, FBXO34, FBXO7, FBXW11, FCER1G, FCER2, FCGR2B, FCHO1, FES, FFAR1, FFAR2, FFAR3, FGA, FGF2, FGFR1, FGFR2, FGFR3, FGG, FGR, FHL2, FKBP4, FKBP5, FLACC1, FLII, FLNA, FLNC, FLOT1, FLOT2, FLT3, FLT3LG, FLT4, FMOD, FN1, FNTB, FOXL1, FOXM1, FOXO1, FOXO4, FRS3, FSCN1, FUBP3, FURIN, FXR2, FYB1, FYN, FZD4, FZD9, G3BP2, GAB1, GAB2, GAB3, GABARAPL2, GABBR1, GABBR2, GAD1, GAS6, GAS7, GATA4, GC, GCN1, GDF10, GDF11, GDF9, GDI1, GDI2, GFAP, GFI1B, GGA2, GHR, GIGYF2, GIT1, GIT2, GJA1, GJB1, GLG1, GLMN, GNAI1, GNAI2, GNAO1, GNB4, GNG2, GNS, GOSR1, GP2, GPR37, GPRASP1, GPS1, GPS2, GRAP, GRB10, GRB2, GRB7, GRIA1, GRIA2, GRIN2B, GRIP1, GRIP2, GRIPAP1, GRK3, GRK5, GRK6, GRM1, GRN, GRPEL1, GSK3B, GSN, GSTK1, GSTM3, GSTP1, GSTZ1, GTF2F2, GTF2IRD1, GTPBP3, GUCY1A2, GUSB, GXYLT1, GZMB, H1-5, H2AC18, H2AC20, H2AC21, H2AC25, H2BC26, H2BC9, H4C16, HABP4, HADHB, HAP1, HAUS7, HBA2, HBB, HBEGF, HCLS1, HCN2, HDAC1, HDAC10, HDAC2, HDAC3, HDAC7, HDAC8, HDDC3, HDHD2, HECTD1, HES1, HES5, HEXA, HEXD, HEY1, HEYL, HGF, HGS, HHEX, HIC1, HIPK2, HIVEP3, HK1, HK3, HLA-B, HLA-DMB, HLA-DPA1, HLA-DQA1, HLA-DRA, HLA-F, HLA-G, HLF, HMG20B, HMGA1, HMGB2, HMGN1, HNF1A, HNF4A, HNRNPA0, HNRNPA2B1, HNRNPC, HNRNPDL, HNRNPF, HNRNPH2, HNRNPK, HNRNPR, HNRNPU, HOMER1, HOMER2, HOMER3, HOPX, HOXA1, HOXC11, HOXC8, HOXC9, HPRT1, HRAS, HSBP1, HSD11B1, HSP90AA1, HSP90AB1, HSPA1L, HSPA2, HSPA5, HSPA6, HSPA8, HSPB1, HSPB2, HSPB8, HTRA2, ICMT, ID2, ID3, ID4, IFI16, IFIT1, IFNA1, IFNAR2, IFNGR2, IGFBP5, IGFBP7, IGSF21, IGSF8, IKBKG, IKZF1, IKZF3, IL12A, IL12RB1, IL15RA, IL16, IL17RD, IL18, IL18RAP, IL1A, IL1B, IL1R1, IL1R2, IL1RAP, IL1RN, IL23R, IL27RA, IL2RB, IL2RG, IL3, IL32, IL33, IL33R, IL36RN, IL4, IL4R, IL5RA, IL6, IL6R, IL6ST, IL7R, ILF2, ILF3, INA, ING4, INHA, INHBA, INHBB, INPP4A, INPP5D, INS, INSR, IPO5, IPO7, IPO8, IQGAP1, IQGAP2, IRAK1, IRAK1BP1, IRAK2, IRAK3, IRAK4, IRF1, IRF2, IRF3, IRF4, IRF5, IRF7, IRF8, IRF9, IRS1, IRS4, ISL1, ITCH, ITGA3, ITGA4, ITGAL, ITGB1BP1, ITGB2, ITGB3, ITGB4, ITGB5, ITGB6, ITGB7, ITIH4, ITK, ITM2B, ITM2C, ITPK1, ITPR1, JAK2, JPH3, JUN, JUNB, JUND, JUP, KALRN, KAT2A, KAT8, KBTBD7, KCNA5, KCNB2, KCNIP4, KCNJ11, KCNJ8, KCNMA1, KCTD12, KDM1A, KDR, KEAP1, KHDRBS1, KIF13A, KIFC2, KIT, KITLG, KLF2, KLF4, KLHDC2, KLHL1, KLHL12, KLHL20, KLHL22, KLK13, KLK2, KLK3, KLK6, KMT2B, KPNA2, KPNA3, KPNB1, KRT1, KRT14, KRT16, KRT17, KRT18, KRT2, KRT31, KRT32, KRT5, KRT6A, KRT6B, KRT7, KRT8, KRT81, KRT85, KRT9, KRTAP4-12, L1CAM, LAG3, LAMA3, LAMB3, LAMC2, LAPTM5, LAT, LAT2, LCAT, LCK, LCP2, LCT, LDB1, LDHA, LDLRAP1, LEFTY2, LEP, LHCGR, LIFR, LIG3, LIMA1, LIMS1, LITAF, LLGL1, LMNA, LMNB1, LMO2, LMO3, LMO7, LMX1A, LNX1, LOC102724652, LPCAT1, LPL, LRP8, LRPAP1, LRPPRC, LRRC23, LRRFIP2, LSM4, LTA, LTB, LTBP1, LTBP3, LTBP4, LTBR, LTF, LUC7L2, LURAP1, LUZP1, LY9, LYN, LYZ, LZTR1, LZTS2, MACIR, MACROH2A1, MAD1L1, MAG, MAGEA6, MAGEB18, MAGEC1, MAGED1, MAGI2, MAN2A2, MAP2, MAP2K1, MAP2K4, MAP2K5, MAP2K6, MAP2K7, MAP3K1, MAP3K11, MAP3K14, MAP3K2, MAP3K5, MAP3K7CL, MAP3K8, MAP4K2, MAP4K4, MAP4K5, MAPK1, MAPK11, MAPK12, MAPK13, MAPK15, MAPK3, MAPK7, MAPK8, MAPK8IP1, MAPK8IP2, MAPK9, MAPKAPK2, MAPKAPK5, MAPRE1, MAPRE3, MAPT, MASP1, MATK, MATR3, MAX, MBD2, MBP, MCC, MCF2L2, MCL1, MCM5, MCRIP2, MDFI, MDK, MDM2, MDM4, ME2, MECOM, MECP2, MED12, MED13, MED14, MED15, MED23, MEFV, MEPE, MERTK, METAP2, MEX3D, MICAL1, MIER1, MIF, MKI67, MLH1, MME, MMP14, MMP3, MMP7, MNAT1, MPDZ, MPIG6B, MPL, MPO, MRM3, MRPS25, MS4A5, MSN, MST1R, MTA1, MTA2, MTCL1, MTDH, MTF2, MTIF2, MTPN, MUC13, MUC2, MVB12A, MXD1, MYB, MYBBP1A, MYC, MYCBP, MYD88, MYH10, MYH14, MYH9, MYL12A, MYL6, MYLK, MYO10, MYO1A, MYO1B, MYO1C, MYO1D, MYO3A, MYO3B, MYO6, MYOC, MYOD1, NAA16, NADK, NAE1, NASP, NAT10, NBEA, NBL1, NBN, NCF1, NCF2, NCK1, NCKIPSD, NCOA3, NCOA7, NCOR1, NCOR2, NCSTN, NDFIP1, NDFIP2, NDRG1, NDRG2, NDUFS1, NECAB3, NEDD4L, NEFL, NEK6, NEK8, NELFB, NEU3, NEXN, NFATC1, NFATC2, NFE2, NFE2L2, NFKB1, NFKB2, NFKBIA, NFKBIB, NFKBIE, NFKBIL1, NFRKB, NGFR, NHERF1, NHERF2, NID1, NID2, NINL, NIPSNAP1, NIPSNAP2, NKX2-1, NLK, NLRP2, NMB, NMI, NMT2, NOD1, NOD2, NOG, NOL3, NONO, NOS2, NOTCH3, NPHS1, NPLOC4, NPM1, NR0B2, NR1D1, NR1H2, NR1H3, NR1H4, NR1I2, NR3C1, NR4A1, NRIP1, NSMAF, NT5DC2, NUAK2, NUCB2, NUCLEOLIN, NUDT11, NUDT18, NUDT5, NUFIP1, NUMB, NUP93, NXPH3, OC90, OCRL, OGN, OGT, OPRD1, OR5H6, ORC1, ORC2, OSBPL5, OSMR, OTUD4, OXSR1, P2RX7, P2RY2, P4HB, PA2G4, PABPC1, PACS1, PACSIN3, PAEP, PAFAH1B1, PAK1, PAK1IP1, PALM2AKAP2, PANK2, PANX1, PAPPA, PARD3, PARD6A, PARD6B, PARD6G, PARG, PARK7, PARP1, PARP12, PARP2, PAX3, PAX6, PCCB, PCDH1, PDCD11, PDCD6IP, PDE4B, PDE5A, PDE9A, PDGFA, PDGFRB, PDIA2, PDPK1, PEBP1, PELI1, PELI2, PELI3, PEX19, PEX6, PFDN4, PFKL, PGAM1, PGAM5, PGK1, PGR, PGRMC1, PHACTR2, PHB2, PHF1, PHF21A, PHGDH, PHPT1, PHYHIP, PIAS1, PIAS3, PICALM, PIK3C2B, PIK3CA, PIK3CD, PIK3CG, PIK3R1, PIK3R2, PIK3R3, PIN1, PIP5K1A, PIP5KL1, PITPNA, PIWIL2, PKD2, PKN1, PKN2, PKP2, PKP4, PLA2G10, PLA2G1B, PLAA, PLAG1, PLAGL1, PLAU, PLCB1, PLCB3, PLCE1, PLCG1, PLCG2, PLD1, PLD2, PLEC, PLEKHA6, PLEKHG2, PLEKHO1, PLG, PLK4, PLP1, PLP2, PLPP3, PLS3, PLTP, PLXNB1, PLXNC1, PMCH, PML, PNMA1, PNMA2, PNP, POLD1, POLR1E, POLR1G, POLR2A, POLR2C, POLR2J, POLR2L, POLR3C, POLR3D, POLR3F, POLR3K, PON1, POU2F1, POU2F2, POU3F1, POU5F1, PPARD, PPARGC1A, PPFIA3, PPFIA4, PPFIBP2, PPIA, PPL, PPM1A, PPM1G, PPP1CA, PPP1R13L, PPP1R14A, PPP1R9B, PPP2R1A, PPP2R1B, PPP2R2B, PPP2R3B, PPP3CA, PPP3CB, PPP3CC, PPP6R3, PRDX1, PRDX2, PRDX4, PRDX5, PREB, PRG2, PRICKLE3, PRKAB2, PRKACA, PRKAR1A, PRKAR1B, PRKCA, PRKCB, PRKCD, PRKCI, PRKCQ, PRKCZ, PRKD1, PRKD2, PRKDC, PRKN, PRKRA, PRLR, PRMT5, PRNP, PROX1, PRP4K, PRR5, PRSS1, PRSS23, PRSS3, PRTN3, PSAT1, PSD4, PSEN1, PSG9, PSMA5, PSMA6, PSMB3, PSMB5, PSMD11, PSMD4, PSME3, PTAFR, PTBP1, PTGS2, PTH1R, PTHLH, PTK2, PTP4A3, PTPN12, PTPN13, PTPN18, PTPN2, PTPN22, PTPN6, PTPN9, PTPRC, PTPRE, PTPRF, PTPRJ, PTPRK, PTPRO, PTPRR, PTPRZ1, PTX3, PWP1, PXN, PYCARD, QPCTL, QTRT2, RAB11A, RAB13, RAB14, RAB1A, RAB2B, RAB33B, RAB38, RAB3B, RAB5C, RABGAP1, RABGEF1, RABGGTA, RAC1, RACGAP1, RAD51, RADIL, RAG1, RAI14, RALBP1, RALGDS, RALGPS1, RALY, RAMP1, RAPGEF1, RAPGEF4, RASA1, RASAL2, RASD2, RASGRP1, RASIP1, RASSF1, RASSF5, RASSF8, RB1, RBBP4, RBBP6, RBL1, RBM8A, RBP1, RCC2, RCN2, RCOR1, RDX, RECQL4, RECQL5, RELA, RELB, REPS1, RET, RFC1, RFTN1, RFX3, RGS16, RGS2, RGS20, RGS4, RHOU, RIBC2, RICTOR, RIF1, RIGI, RIMS1, RIN1, RIN3, RINT1, RIOK3, RIPK2, RIPK3, RIT1, RIT2, RLIM, RNF11, RNF111, RNF138, RNF185, RNF25, RNF41, RNF5, RNF8, ROBO1, ROBO2, ROCK1, ROCK2, RORA, RPA2, RPL10, RPL12, RPL18, RPL19, RPL21, RPL23A, RPL27, RPL3, RPL30, RPL38, RPL4, RPL6, RPL7, RPP38, RPS11, RPS12, RPS13, RPS15A, RPS16, RPS18, RPS20, RPS25, RPS28, RPS6KA5, RPS8, RPS9, RPSA, RRAS2, RSPH3, RTKN, RTN4, RUNX1, RUSC2, RXRA, RYK, RYR1, S100A13, S100A6, S100A7, S100A8, S100A9, SACK1C, SALL1, SAMD8, SAP18, SARS2, SART1, SASH3, SATB1, SCIN, SCMH1, SCRIB, SCTR, SCYL3, SDC1, SDC2, SDC4, SEC61A1, SEC61A2, SELENOS, SEMA7A, SENP2, SEPTIN11, SEPTIN2, SEPTIN4, SEPTIN5, SERINC1, SERPINA3, SERPINB1, SERPINB8, SERPIND1, SERPINE1, SERPINF2, SERPINH1, SERTAD1, SERTAD3, SERTAD4, SET, SETD5, SETDB1, SETX, SF3A1, SF3B1, SF3B2, SFN, SFXN3, SGCA, SH2B2, SH2B3, SH2D3C, SH3BP1, SH3BP2, SH3PXD2A, SHANK2, SHARPIN, SHC2, SHC3, SHC4, SHD, SHMT2, SHROOM2, SIN3A, SIN3B, SIRPA, SIRT1, SIRT2, SKA1, SKI, SLC1A5, SLC25A10, SLC25A11, SLC25A22, SLC25A3, SLC25A4, SLC25A5, SLC2A4, SLC34A1, SLC3A2, SLC7A5, SLC9A2, SLC9A5, SLIT2, SLIT3, SLK, SLPI, SMAD1, SMAD3, SMAD5, SMAD6, SMARCA4, SMARCB1, SMARCC2, SMARCD2, SMARCE1, SMC3, SMURF1, SNAP29, SNCA, SNCB, SNIP1, SNRNP200, SNRNP70, SNRPD2, SNTA1, SNX17, SNX2, SNX4, SNX6, SNX7, SNX8, SNX9, SOCS1, SOCS3, SOCS6, SOCS7, SOD2, SON, SORBS3, SORL1, SOS1, SOX10, SP1, SPARC, SPATA2, SPEF2, SPHK1, SPI1, SPIB, SPON1, SPP1, SPRED1, SPRED2, SPTA1, SPTAN1, SPTBN1, SQSTM1, SRC, SRCIN1, SRF, SRGAP1, SRGAP2, SRP14, SRP72, SRP9, SRRT, SRSF10, SRY, SSBP1, SSR4, ST14, STAM2, STAP1, STAP2, STARD13, STAT1, STAT2, STAT3, STAT5A, STAT5B, STAU1, STK16, STK24, STK3, STK4, STMN1, STOML3, STRBP, STRN3, STUB1, STXBP1, SULT1E1, SUMO4, SUN2, SUPT3H, SUZ12, SVIL, SYK, SYN1, SYNCRIP, SYNJ1, SYNJ2, SYNPO, SYP, SYT11, TAB1, TAB3, TACC2, TACC3, TADA2A, TAF1, TAF2, TAF9, TAGLN2, TANK, TAOK2, TAOK3, TAP1, TAP2, TAPBP, TAT, TBC1D17, TBC1D19, TBC1D4, TBK1, TBKBP1, TBL3, TBP, TCAP, TCEAL8, TCEANC, TCOF1, TCP1, TEC, TERF1, TERT, TF, TFAP2A, TFDP2, TFG, TFRC, TGDS, TGFB1, TGFB2, TGFB3, TGFBI, TGFBR1, TGFBR3, TGFBRAP1, TGIF1, TGM2, TGM4, TH, THAP12, THBS1, THEM6, THOC5, THRB, THY1, TIA1, TIAL1, TIAM1, TICAM2, TIE1, TIFA, TIMP1, TIRAP, TLE2, TLE5, TLK2, TLN1, TLN2, TLR1, TLR2, TLR3, TLR4, TLR9, TMED1, TMEM109, TMEM62, TMOD3, TMPO, TMSB4X, TNF, TNFRSF12A, TNFRSF13B, TNFRSF18, TNFRSF19, TNFRSF1A, TNFRSF1B, TNFRSF21, TNFRSF4, TNFSF10, TNFSF12, TNFSF13, TNFSF14, TNIK, TNIP1, TNIP2, TNPO1, TNPO2, TNRC6B, TNS3, TOB1, TOB2, TOLLIP, TOM1, TOMM20, TOMM70, TOP2B, TOPBP1, TP53, TP53BP2, TP63, TP73, TPM1, TPM2, TPM3, TPP1, TPR, TPX2, TRADD, TRAF1, TRAF2, TRAF3IP3, TRAF4, TRAF5, TRAF6, TRAIP, TRAM1, TRAP1, TRAT1, TRIB3, TRIM11, TRIM24, TRIM27, TRIM28, TRIM29, TRIM32, TRIM37, TRIM39, TRIM6, TRIP10, TRIP11, TRIP12, TRIP4, TRIP6, TRPC1, TRPC3, TRPC4AP, TRPM7, TSC22D1, TSC22D3, TSG101, TSKU, TSNAX, TSPAN4, TSR1, TSSK6, TTLL12, TTLL5, TTR, TUB, TUBA1A, TUBA1B, TUBA1C, TUBA4A, TUBB, TUBB2A, TUBB2B, TUBB4A, TUBB6, TUBG1, TULP1, TULP4, TWIST1, TWSG1, TXN, TXNDC2, TYRO3, UACA, UBA1, UBA2, UBAP2, UBAP2L, UBASH3B, UBE2D1, UBE2D3, UBE2F, UBE2I, UBE2K, UBE2L3, UBE2N, UBE2U, UBR1, UBR5, UBTF, UBXN10, UBXN7, UCHL1, UFD1, UNC5CL, UNC79, UNG, UPF2, USP15, USP22, USP26, USP33, USP53, USP6NL, USP7, USP9Y, UXT, VAV1, VAV2, VAV3, VCL, VDAC1, VDAC2, VDR, VEGFA, VEGFD, VHL, VIL1, VIM, VPS37B, VRK2, VSIG4, VSIR, VTN, WAS, WBP11, WDR1, WDR11, WEE1, WFIKKN1, WFIKKN2, WFS1, WIZ, WNK3, WNT1, WNT2B, WNT5B, WNT7A, WRN, WSB1, XIAP, XPNPEP3, XPO1, XRCC5, XRN2, YARS1, YBX1, YJU2B, YME1L1, YWHAB, YWHAE, YWHAH, YWHAQ, YWHAZ, ZBP1, ZBTB25, ZBTB7B, ZC3HAV1, ZDHHC16, ZDHHC4, ZEB2, ZFAND5, ZFC3H1, ZFHX3, ZFP36, ZFYVE9, ZHX1, ZMYM2, ZMYND11, ZNF148, ZNF24, ZNF274, ZNF467, ZNF512B, ZNF655, ZNF8, ZNHIT1, ZP2, ZP3, ZP4, ZXDC
